Paper: PMC11906479
Source: Rummagene, which extracts columns of genes from supplementary tables. Genes are given as human symbols even where the study used another organism, and not in the table's order.

Column: fcell-13-1443888.nxml-TABLE_1-Gene_name
Genes (9): AKAP12 CKB BSG SLC38A2 SERINC3 DUSP5 DSP ATP13A3 SCRN1

Column: fcell-13-1443888.nxml-TABLE_2-Gene_name
Genes (9): CAPN2 LIF FLNA SLC16A3 ST14 CCNI PIK3C2A AHNAK HOXB9
